Paper: PMC12469787
Gene lists read by software from the paper's tables and supplementary files (Rummagene). Names were converted to human gene symbols, whatever the organism studied; row order is not kept.

Column: ijerph-22-01356.nxml-Table_2-Unnamed_0
Genes (10): ACTN3, AMPD1, BDNF, CTSG, DRD1, DRD2, HFE, PPARA, PPARGC1A, TEAD1
